Paper: PMC7675498
Source: Rummagene, which extracts columns of genes from supplementary tables. Genes are given as human symbols even where the study used another organism, and not in the table's order.

Column: ALL-76-1565-s009.docx-2-Primer
Genes (9): CXCL10, CCL26, ST6GAL1, ACE2, CXCL11, IL5, POSTN, IL17A, GUSB
